Paper: PMC3009951
Source: Rummagene, which extracts columns of genes from supplementary tables. Genes are given as human symbols even where the study used another organism, and not in the table's order.

Column: 1750-1172-5-34-S2.XLS-Samples-Unnamed_6
Caption: Correlation analysis showed that correlation coefficients (r**2**)  Additional file 2Excel spread sheet containing the following data. Sample/Patient annotation, FARMS_CCs: Pair-wise correlation coefficients between gene expression profiles for all samples, based on FARMS data, FARMS_GoIs: Annotation and outlier test for metabolic genes of interest using FARMS expression values and I/NI filtering, RMA_GoIs: Annotation and outlier test for metabolic genes of interest using RMA expression values and 100 as expression cut-off, FARMS_NMD: NMD candidates based on FARMS data, RMA_NMD: NMD candidates based on RMA data, NMD_summary: Number of probe sets exceeding Dixon Q threshold  Click here for file
Genes (25): ABCD1 ACADM ACADVL ADA ADSL AGA ASL CLN3 CTNS DGUOK DPYD GAA GBA1 GK GLA HPRT1 MOCS1 MOCS2 NPC1 NPC2 PEX1 PEX7 POLG SUOX SURF1

Column: 1750-1172-5-34-S2.XLS-Samples-Unnamed_7
Genes (12): ACADM ADA ADSL AGA DGUOK GAA HEXA HPRT1 MOCS2 NPC1 NPC2 SURF1

Column: 1750-1172-5-34-S2.XLS-FARMS_GoIs-Unnamed_12; 1750-1172-5-34-S2.XLS-RMA_GoIs-Unnamed_12
Genes (101): ACADL ACADM ACADS ACADVL ACOX1 ADA ADSL AGA AGPS AGXT AMACR APRT ARSA ARSB ASAH1 ASL ATIC CAT CLN3 CLN5 CLN6 CPT1A CPT2 CTNS CTSA DGUOK DPYD DPYS ENTPD7 ETFA ETFB ETFDH FH FUCA1 GAA GALC GALNS GLA GLB1 GNPAT GNPTAB GNPTG GNS GUSB HEXA HEXB HGSNAT HMGCL HMGCS2 HPRT1 HYAL1 IDS IDUA IMPDH1 LIPA MAN2B1 MANBA MFSD8 MOCS1 MOCS2 MOCS3 NAGA NAGLU NDUFS3 NDUFS4 NDUFS7 NDUFS8 NEU1 NPC1 NPC2 OGDH PDHA1 PDHB PDHX PEX1 PEX10 PEX12 PEX13 PEX14 PEX2 PEX26 PEX3 PEX5 PEX6 PEX7 POLG PPT1 PRPS1 SGSH SLC17A5 SLC22A5 SLC25A29 SMPD1 SUMF1 SUOX TK2 TPP1 TYMP UMPS UPB1 WFS1

Column: 1750-1172-5-34-S2.XLS-FARMS_NMD-Unnamed_1
Genes (344): ACAP3 ACYP1 ADA ADGRL2 AGA AHNAK2 AKT3 ALDH6A1 AMIGO2 ANAPC13 ANKRD13A ANXA7 APLP2 APP ARMCX3 ARNT2 ASAH1 ASAP2 ASCC2 ATF1 ATP2B4 ATP2C1 AVEN AZIN1 B2M BACE1 BAG1 BANP BCAT1 BGN C11orf68 C1GALT1C1 C1orf21 CALR CAP1 CCN1 CD44 CELF1 CEP57 CFL1 CFL2 CHCHD7 CHD2 CHML CHMP5 CHPT1 CIRBP CITED2 CLCN3 CLDND1 CLEC11A CLIP1 CLTC CNRIP1 COA5 COL1A1 COL1A2 COL3A1 COMT COQ2 COQ9 CPNE1 CPNE2 CPPED1 CPSF3 CREBZF CTHRC1 CUL4B CUX1 CXXC5 CYB5R2 CYSTM1 DCXR DDX5 DECR1 DENND5B DGUOK DICER1 DIMT1 DKK1 DNAJC3 DORIP1 DPH3 DPY19L3 DPYSL2 DSEL DST DTX3 ECHDC2 EEF2K EFHC1 EIF2AK4 EIF2S1 EIF4E2 EMC2 EMP1 EMP3 ENOSF1 EPAS1 EPG5 ERG28 ETFRF1 ETNK1 FAM76B FAR1 FLII FMN2 FOXD1 FUCA2 FXYD5 G2E3 GFM1 GLI2 GNB1 GNB5 GNPDA1 GPNMB GPS1 GPT2 GRK5 GYG1 H2AZ2 HADHB HCFC1R1 HGS HIBADH HK2 HLX HNRNPD HNRNPH3 HOXB3 HSP90B1 HSPA1A HYCC1 HYI ICAM3 ID2 ID4 IFT80 IGF1R IL1R1 INTS13 IQGAP1 IRF9 IRS2 ITGA4 ITGA6 ITPRID2 KHDC4 KLHL28 LAMA4 LANCL1 LAP3 LBH LDLR LGALS1 LGALS8 LMNA LONP2 LONRF1 LOXL1 LOXL2 LPP LRCH2 LRRC8A LSM10 LSM5 LSM7 LY96 LYAR MAN1A1 MAP4K4 MCUR1 MDH1 MLH1 MMP1 MOB1A MOSPD2 MRPL33 MRPL54 MRPS24 MTFR1 MYLK N4BP2L2 NADK2 NAV1 NAV2 NAV3 NCOA3 NEGR1 NNMT NOC3L NPC1 NPC2 NRAS NRBP2 NUDT21 NUDT9 OGFOD3 OSGEPL1 P3H4 PARP2 PCGF1 PCOLCE PDCD4 PDLIM4 PDLIM7 PEBP1 PEX3 PHF10 PHF13 PHF14 PHIP PHLDA1 PHPT1 PNKP PPIL1 PPM1A PPM1B PPP1CC PPP2R2A PQBP1 PRKAR1A PRPF4 PRPF8 PRRC1 PSAT1 PSIP1 PTGR1 PTPRJ PXK RAD23A RASA1 RBM8A RECK REPIN1 ROMO1 RP2 RSRP1 RTL8C RUNX1T1 RXYLT1 S100A10 S100A16 S100A4 SACS SAP18 SASH1 SCAND1 SCCPDH SCP2 SCPEP1 SEC24D SEC31A SEC63 SEL1L SETBP1 SF1 SFPQ SFXN1 SGCB SGCD SHMT2 SKIL SLC16A1 SLC16A3 SLC16A5 SLC1A4 SLC25A37 SLC25A43 SLC30A1 SLC35A1 SLC35A3 SLC35B1 SLC35G2 SLC38A2 SLFN5 SMARCA1 SNX7 SOCS2 SOWAHC SP110 SPARC SPIN4 SPTBN1 SPTSSA SRD5A1 SRI SRPRA SRRT SSR2 SSRP1 STAG2 STEAP1 STOM STUB1 STX16 SUCLG2 SYNCRIP TAF15 TBC1D19 TBC1D8B TCEA2 TCEAL4 TCEAL7 TDRD7 TFPI2 THBS1 THUMPD2 THUMPD3 TIMM17A TM2D1 TM2D3 TMBIM6 TMED2 TMED5 TMEM237 TMEM47 TMEM65 TMSB10 TPR TRAPPC5 TRIM13 TRIM2 TRIM22 TRIM4 TRIOBP TRIQK TSEN15 TUBGCP3 UBE2D3 UBE2Q2 UFL1 ULK2 UTP18 VIM WDR41 WNT5A ZFP91 ZFYVE21 ZMYND8 ZNF207 ZNF281 ZNF598

Column: 1750-1172-5-34-S2.XLS-RMA_NMD-Unnamed_1
Genes (1032): AAK1 ABCB6 ABCE1 ABHD10 ABI2 ABRAXAS1 ABRAXAS2 ACADM ACAP2 ACP1 ACSL3 ACTR2 ACYP1 ADA ADCK2 ADGRL2 ADGRL4 ADIPOR1 AGA AGPAT2 AGPS AHNAK2 AIFM1 AIMP1 AKAP11 AKIRIN1 AKT2 AKT3 ALDH6A1 ALG2 ALG8 AMBRA1 AMIGO2 ANAPC13 ANAPC16 ANAPC4 ANGPT1 ANKRD12 ANKRD13A ANPEP ANTXR1 AOPEP AP1G1 APH1A APLP2 APTX ARB2A ARFGEF2 ARHGAP5 ARIH1 ARIH2 ARL5A ARMCX3 ARMCX5 ARPC1B ASAH1 ASAP2 ASNS ATE1 ATG13 ATG14 ATG5 ATM ATP2B4 ATP2C1 ATP5F1C ATP5PO ATP6V1C1 ATP6V1D ATP6V1H ATP8B1 AUP1 AVL9 AZIN1 B3GALNT1 BAG1 BANP BBIP1 BBS10 BBS7 BCAP29 BCAT1 BCL10 BDNF BGN BICD2 BID BLOC1S6 BLTP1 BLZF1 BRCC3 BRD3OS BRD4 C12orf57 C1GALT1C1 C1R C1orf21 C6orf120 C6orf89 CALD1 CALR CAMK2D CAP1 CAPN7 CAPNS1 CAPRIN1 CARS1 CASP8 CAST CAV2 CBL CBLL1 CBX3 CBX7 CCDC90B CCDC9B CCN1 CCNG2 CCNT2 CCNY CCS CD302 CD44 CD59 CDC27 CDKN2A CDKN2AIP CDYL CEMP1 CENPH CEP170B CEP350 CEP57 CETN3 CHCHD4 CHCHD5 CHID1 CHLSN CHMP4A CHMP5 CHTOP CIAO2B CIRBP CITED2 CIZ1 CLCC1 CLCN3 CLDND1 CLIP1 CLIP2 CLN8 CLTB CLTC CMBL CMC1 CNKSR3 CNOT8 CNRIP1 CNTNAP1 COA5 COG6 COL1A1 COL1A2 COL3A1 COMMD10 COMMD5 COMT COQ10A COQ2 COQ8A COQ9 COX4I1 COX5B COX7A1 COX7A2 CPD CPNE1 CPPED1 CPSF3 CRBN CREBZF CRIPT CRLF3 CRYAB CSDE1 CSNK1G2 CSTF2 CTHRC1 CTNNB1 CTSK CTTN CTTNBP2NL CUL2 CUL4B CUL5 CXXC1 CXXC5 CYB561 CYB5A CYB5B CYB5R2 CYFIP1 CYP2U1 CYREN CYSTM1 DAG1 DAPK3 DBI DCAF10 DCHS1 DCLRE1C DCN DCTD DCTN4 DCXR DDOST DDX17 DDX3X DDX42 DDX5 DECR1 DENND5A DET1 DGUOK DHX38 DHX8 DICER1 DIMT1 DKK1 DKK3 DLX1 DMAC1 DMAC2L DMXL1 DNAJB12 DNAJB6 DNAJC21 DNTTIP1 DPH3 DPY19L1 DPY19L3 DPY19L4 DPYSL2 DR1 DRAM2 DRAP1 DSEL DST DTWD1 DUSP14 DYNC1LI2 DYNC2LI1 DYRK2 ECD EDF1 EEF2K EFEMP1 EFHC1 EHBP1L1 EHMT2 EIF2AK4 EIF2B1 EIF2S1 EIF2S3 EIF4A2 EIF4E2 ELAC2 ELF1 ELMOD2 ELOVL5 EMC2 EMC4 EMC7 EMP1 ENOSF1 EOGT EP400 EPAS1 EPB41L2 EPB41L3 EPC2 EPG5 EPHB1 EPM2AIP1 EPOR ERC1 ERCC3 ERG28 ERGIC1 ERGIC2 ERICH1 ERLIN2 ESD ESYT2 ETNK1 ETV5 EVA1B EXOSC3 EXT1 EZR F3 FAM149B1 FAM174C FAM199X FAM229B FAM76B FAM89B FAR1 FARSA FASTKD1 FASTKD4 FBRSL1 FBXL5 FBXO38 FBXO5 FBXW11 FBXW5 FGFR1 FGFRL1 FKBP7 FLII FLOT1 FMN2 FMR1 FNIP1 FNTA FOCAD FOXD1 FRYL FST FUCA2 FUNDC1 FXYD5 FYTTD1 G2E3 GALNT11 GALNT5 GAPVD1 GAR1 GART GBP1 GCC2 GDE1 GDI1 GFPT1 GFUS GGCX GIGYF2 GIT2 GLI2 GNA11 GNAQ GNB1 GNB4 GNB5 GNG12 GNPDA1 GOLPH3L GOPC GOSR2 GPALPP1 GPANK1 GPATCH1 GPC6 GPNMB GREM2 GRK2 GRK5 GRSF1 GSKIP GTPBP4 GTSE1 GYG1 H2AZ2 HAT1 HAUS4 HCFC1R1 HDAC3 HDGFL3 HEATR6 HERPUD2 HGS HIBADH HIF1AN HIGD2A HMGB2 HMGN4 HNRNPA1 HNRNPD HNRNPDL HNRNPH2 HNRNPH3 HOMER3 HOXB3 HOXB6 HP1BP3 HSP90B1 HSPA1A HUWE1 IARS2 ICAM3 ID2 ID4 IDH3A IDH3B IFI16 IFIT5 IFITM1 IFT46 IFT80 IGFBP7 IGHMBP2 IL1R1 IMPACT INPP5E INTS11 INTS13 INTS14 INTS3 INTS8 IPO5 IRF9 IRGQ IRS2 ITFG1 ITGA6 ITGB1BP1 ITGBL1 ITM2B ITPRIPL2 ITSN1 JKAMP JMY JRK KARS1 KAT6B KBTBD2 KCNK1 KCTD12 KCTD18 KDELR1 KDELR3 KDM2A KDM2B KHDC4 KIF5B KLF13 KLHDC2 KLHL24 KLHL28 KLHL29 KMT5B KRCC1 KRIT1 KTN1 KYAT3 LAMA4 LAMB2 LAMTOR3 LANCL1 LANCL2 LAP3 LAPTM4A LAPTM4B LBH LCOR LDAH LDLR LDLRAP1 LEO1 LGALS1 LGALS8 LMAN2 LMBR1 LMNA LONP2 LONRF1 LOXL1 LPCAT1 LPP LRCH3 LRP6 LRRC8A LSM10 LSM5 LSM7 LY96 LYAR LZIC MACF1 MAFF MAGEH1 MAP3K20 MAP3K7 MAP4K4 MAPK14 MAPK1IP1L MAPKAP1 MAT2B MBD4 MBD6 MBLAC2 MCAT MCM7 MCUR1 MDP1 MED14 MED20 MED23 MED6 MGMT MIB1 MIER1 MITD1 MLH1 MMADHC MMP1 MMUT MOCS2 MORF4L2 MOSPD2 MPG MRI1 MRPL33 MRPL50 MRPL54 MRPS24 MRS2 MSANTD4 MSH3 MSRB3 MTFR1 MTMR11 MTO1 MTPAP MTREX MYLK MYO6 MYSM1 N4BP2L2 NAA35 NACA NADK2 NAF1 NAV1 NAV2 NAV3 NCOA3 NDE1 NDFIP1 NDUFA11 NDUFA13 NDUFB2 NDUFB9 NDUFS7 NEGR1 NF1 NFE2L2 NFKB1 NGLY1 NHEJ1 NHSL3 NIBAN2 NIPAL2 NIPAL3 NIPBL NKRF NME7 NMT2 NNMT NNT NOC2L NOC3L NOSIP NPC1 NPC2 NPHP3 NR1D2 NRAS NRBP2 NSD2 NTM NUDT4 NUDT9 NUP42 OAZ1 OGFOD3 OGT OMA1 OPA1 OSGEPL1 OSTM1 OTUD6B OXR1 P4HTM PAAF1 PACC1 PAK2 PAN3 PANX2 PAPOLA PAQR8 PARP1 PARP2 PATL1 PCGF1 PCID2 PCOLCE PCTP PDCD4 PDCD5 PDCD7 PDCL PDIA3 PDIA6 PDLIM4 PDLIM7 PDP1 PEBP1 PEMT PERP PEX3 PHACTR2 PHACTR4 PHF10 PHF14 PHF3 PHIP PHKB PHLDA1 PHPT1 PIEZO1 PIGK PIKFYVE PIN1 PIP4K2B PLAGL1 PLOD2 PLSCR1 PMP22 PMPCA PNPLA8 POLD3 POLR2A POLR2C POLR2H PPHLN1 PPIE PPIP5K2 PPM1A PPM1B PPM1D PPP1CC PPP1R21 PPP2R2A PPP2R5C PPP2R5E PPP3CA PPT1 PREPL PRIMPOL PRKAA1 PRKACB PRKAR1A PRMT2 PRNP PRP4K PRPF4 PRPF8 PRR16 PRRC1 PRUNE1 PSEN1 PSIP1 PSMA1 PSMA3 PSMG1 PTBP3 PTGR1 PTRH1 PYCARD RAB18 RAB1A RAB27A RAB2A RAB5B RABIF RAD17 RAD23A RAD23B RAI1 RALGAPB RALGDS RANBP2 RAP2C RASA1 RBCK1 RBFOX2 RBM25 RBM4B REPIN1 RFC2 RFNG RHNO1 RHOA RINT1 RNF19A RNF40 RNF7 RNF8 RNFT1 RPL28 RPL39L RPRD1A RPS11 RPS27L RPS6KA2 RPUSD4 RRP1B RSPRY1 RSRP1 RTL8C RUFY3 RUNX1T1 RUNX2 RWDD3 RXYLT1 S100A10 S100A4 S100PBP SACM1L SACS SAMD11 SAMD4B SARAF SART3 SCAF11 SCAF8 SCAMP1 SCFD1 SCO1 SCP2 SCPEP1 SDC4 SDCCAG8 SDHB SEC11A SEC22A SEC23B SEC24D SEC31A SEC63 SEL1L SEMA5A SENP6 SEPTIN11 SEPTIN8 SERINC3 SESN2 SESTD1 SETD2 SF1 SF3A1 SF3B4 SF3B5 SFPQ SFT2D1 SFXN1 SGCB SGCD SGPL1 SGSM3 SH3BGRL SH3GL1 SH3KBP1 SHMT2 SIPA1L1 SIRAL1 SIRT6 SKI SKIC2 SKIL SKP1 SLC11A2 SLC12A7 SLC16A1 SLC16A3 SLC1A4 SLC20A1 SLC25A14 SLC25A24 SLC25A30 SLC25A37 SLC25A43 SLC25A46 SLC27A1 SLC2A4RG SLC30A1 SLC30A6 SLC33A1 SLC35A1 SLC35A3 SLC35G2 SLC38A1 SLC38A2 SLC38A9 SLC8A1 SLFN5 SMAD2 SMARCA1 SMC5 SMCHD1 SMIM15 SMIM7 SMURF2 SNAPC3 SNAPIN SNRNP27 SNX1 SNX11 SNX14 SNX24 SNX29 SOCS2 SOCS6 SOWAHC SP110 SPARC SPIN4 SPIRE1 SPOP SPR SPRING1 SPTBN1 SPTLC2 SPTSSA SRD5A1 SRI SRP68 SRSF3 SS18 SSR2 SSRP1 STAG2 STAM2 STEAP1 STK39 STOM STRAP STRN3 STT3B STUB1 STX16 STX17 STX5 STX7 STYXL1 SUCLG2 SUDS3 SYNCRIP TAB2 TANC1 TANK TBCEL TBL1X TCEA2 TCEAL7 TCEAL8 TCF20 TCTN1 TDRD7 TEAD2 TENM2 TENT4B TFB1M TFPI2 TGFBI THAP1 THAP11 THBS1 THTPA THUMPD1 THUMPD3 TIAL1 TIMM10B TIMM22 TIMP3 TINF2 TLCD3A TLE5 TM2D1 TM2D3 TM9SF3 TMBIM6 TMED2 TMED7 TMEM109 TMEM119 TMEM126A TMEM192 TMEM248 TMEM47 TMEM65 TMOD3 TMSB10 TMUB2 TNFAIP8 TNPO1 TOB1 TOB2 TOGARAM1 TOMM22 TOP2B TOR1A TOX4 TP53I3 TP53INP1 TPGS2 TPP2 TPR TRA2B TRAK1 TRAPPC11 TRAPPC3 TRAPPC5 TRAPPC9 TREX1 TRIM13 TRIM2 TRIM22 TRIM38 TRIM4 TRIM5 TSEN15 TSPAN31 TSPAN4 TSPAN5 TSPYL1 TSR1 TSR3 TSTD2 TTC14 TTC7B TUBA1A TUBGCP2 TUBGCP3 TUG1 TYK2 UBE2B UBE2J1 UBE2Q2 UBE3A UBE4A UBLCP1 UBP1 UBQLN2 UBR1 UCHL1 UCK2 UCKL1 UFD1 UFL1 ULK2 UQCRB UQCRQ URI1 USP19 USP4 UTP3 VARS1 VBP1 VCL VIM VKORC1 VLDLR VPS26C VPS37A VRK2 WBP4 WDFY3 WDR13 WDR43 WDR48 WDR73 WDR77 WDR82 WNT5A XIAP XPA XPO6 XRN1 YAP1 YARS1 YARS2 YBEY YIPF5 YIPF6 YME1L1 YTHDF3 YWHAG ZBTB41 ZC3H14 ZC3HAV1 ZC3HC1 ZCCHC7 ZFAND2B ZFYVE16 ZFYVE21 ZMIZ1 ZMYM2 ZMYND8 ZNF143 ZNF207 ZNF217 ZNF23 ZNF25 ZNF277 ZNF281 ZNF362 ZNF430 ZNF48 ZNF529 ZNF548 ZNF562 ZNF587 ZNF598 ZNF639 ZNF654 ZNF664 ZNF75A ZNHIT1 ZYG11B

Column: 1750-1172-5-34.nxml--Gene; 1750-1172-5-34.nxml--TP_NMD_gene_symbol
Caption: sample exceeding the threshold for detection as an outlier. For example, for cell line 7**3**  Genes identified as false positives (FP) after FARMS-summarization and I/NI-filtering of the data combined with Dixon's Q outlier metric in true positive (TP) patientsNPC1NPC2HEXAAGAHPRT1ADSLADADGUOKSURF1
Genes (9): ADA ADSL AGA DGUOK HEXA HPRT1 NPC1 NPC2 SURF1
